Paper: PMC10099694
Source: Rummagene, which extracts columns of genes from supplementary tables. Genes are given as human symbols even where the study used another organism, and not in the table's order.

Column: 12916_2023_2815_MOESM2_ESM.xlsx-TableS2-gene
Caption: were imputed using the method of chained equations using the mice package in R [3**2**]  Additional file 2: Table S1. Exposure variables in the HELIX cohort. Table S2. CpG sites with a nominal P-value lower than 0.001 in the epigenome-wide association study for the classification of children in the prenatal environment (E0 and E1)
Genes (224): MRPS24, TNPO2, BRD1, NDUFV1, CAMTA1, LCN6, SDK1, CLEC10A, DNAI2, TPO, MAPKAPK2, SEPTIN9, SGCD, CHID1, HIPK4, CRABP1, HAPSTR1, CEACAM16, GIMAP8, KPNA3, GPR157, ILF2, TRDMT1, FRS2, ZAP70, TBCD, TUFT1, TBC1D10B, VENTX, RIMS2, ZBTB7B, TBCC, BRD2, FAM107B, CA6, CX3CL1, TSHB, CCDC112, RPH3AL, DRC8, CD55, NHSL3, PROSER2, NF1, LMTK2, APOB, SYNE2, RFTN1, CNP, PTPRN2, MROH1, COL13A1, PARVG, MDC1, HFE, VPS33B, XXYLT1, MED13L, FLNC, TM4SF20, CLASP2, AGGF1, CEP192, KCNC3, FBRSL1, GEM, NXT1, RGL2, SCARB2, ACVR1, TRPC3, SLC6A19, HCRT, ZFP64, POLE, PPFIA2, SMPD3, LDHA, SLC25A15, CCR2, FBXL7, ENSA, UBTF, FASN, BANP, IL37, FLII, CSTPP1, SCTR, JUND, UGP2, APOL4, FBXL18, ZMYM1, GGA1, PTPRCAP, TMEM129, FNTA, GFI1, ZBTB9, DNMT3B, GPSM1, NIN, FAM221A, GPBAR1, TXNL1, RING1, H1-4, FABP1, RNF8, FGFR1, MEST, ROR1, ZNF629, PANK4, NYNRIN, FRZB, CASZ1, EIF4ENIF1, FIBCD1, CTNNA2, CISD3, PSMA1, LYPD1, GLT6D1, HDIP1, SLC12A7, PLEKHG6, PUF60, KAZN, ADD2, GNAL, ZNF282, SAMD4A, KRT20, TMEM86B, DUOXA2, PDGFC, DNAL1, CCL5, TRPM4, ZPR1, SAP30, PRXL2B, TNFRSF11A, SORBS3, GLP1R, SH3PXD2A, COL19A1, KPLCE, FGF20, OSCP1, ADAMTS17, RCOR3, DLGAP3, NAPB, TENT4A, TRIP10, CTBP1, ZC3H11A, CYP2E1, ZC3H10, PDCD1, SH2D1B, UNC5CL, CACNG1, OR10A7, DNALI1, PMVK, EPPIN, B3GAT1, CBFA2T3, PRDM16, ZNF483, KLK5, ZSCAN10, DIRAS1, CPN2, SORCS2, PLEKHS1, IL17RD, PARP12, RAE1, KIF17, POMGNT2, TIE1, VSTM1, GLIS2, RASAL2, MFAP4, CYB5R3, ACTR1B, PEX6, DLK1, C16orf78, H1-0, IFT70A, VSIG10, NGEF, AGPAT4, LTA, ARB2A, TNFSF9, H2AC16, PGCKA1, PBX1, GAS2L3, CPEB1, TTBK1, ARLN, RPS15, ELL3, EP300, RYR1, PRAP1, THSD4, PPIL1, COL18A1, SPRED2, TNIK, IGF2BP1, HSD17B4, CSNK1D, MLH3
